Paper: PMC9241313
Source: Rummagene, which extracts columns of genes from supplementary tables. Genes are given as human symbols even where the study used another organism, and not in the table's order.

Column: 12903_2022_2286_MOESM5_ESM.docx-0-
Caption: (Fig. 4a), (Additional file 3: Table S1, Additional file 4: Table S2, Additional file **5**)  Additional file 5. Gene expression values of CXCL8, REG1A, S100A8, SAA1, TNIP3, MMP3, CXCL1, CXCL2, and CXCL3 in inflamed and non-inflamed tissues obtained from GEO datasets
Genes (9): CXCL3, CXCL1, REG1A, SAA1, S100A8, TNIP3, CXCL2, CXCL8, MMP3
